Paper: PMC8026396
Gene lists read by software from the paper's tables and supplementary files (Rummagene). Names were converted to human gene symbols, whatever the organism studied; row order is not kept.

Column: 41436_2020_1027_MOESM2_ESM.xlsx-Blot_quantification-Unnamed_9
Caption: in the patients’ cells were threefold higher than in the HDG-treated controls (Supplementary information **2**)  Supplementary information 2
Genes (5): C2 C4A C5 NPL PRKRIP1
